Source: Rummagene, which extracts columns of genes from supplementary tables. Genes are given as human symbols even where the study used another organism, and not in the table's order.

Genes (377): SLC25A15, ADAT1, SYCE1, RMI2, SEC61A2, RAB3A, ZNF48, RAD51AP1, TP53TG3D, SLC25A45, RPS6KA3, TXNDC11, SYNGR3, INSYN1, ASB6, AKAP11, ABTB3, ZNF675, ZWILCH, R3HDM2, ATRNL1, WFDC2, IFFO1, SULF2, ZSWIM4, GSTO2, PRDM4, F7, ZNF570, TEX29, SERP2, MAP1A, RASL10A, MASTL, KRT18, ATP6V0C, ATP6V1G1, CENPN, MAP4K2, HDAC5, PISD, CHP2, CAPRIN2, DOK6, CHRNA2, ADGRL1, GPRASP1, PCCA, HUNK, TTC9B, FGD1, SHISA9, TBC1D24, TEF, CHGA, VSTM5, BLOC1S3, ZXDB, SPRING1, SLITRK5, SLC38A1, KBTBD6, PFKP, SMARCA1, KIF11, KCNJ11, SSBP4, TUNAR, ZMYND19, FAHD1, ATF7IP2, USP25, DNAJC25, RNF24, IRGQ, STAC2, TMED6, PPP1R1A, AP3M1, UNC13A, NKPD1, CORO2A, AP2A2, RTF1, RANGAP1, GPR158, KATNB1, HSPA12A, CX3CL1, PTER, SYNGR4, DIPK1B, RAC3, CD276, GLT1D1, LRRC28, DISP2, CELF2, BLTP3B, CACNA1H, SNN, KLHL42, ATP8A2, PRPF40B, MCTS2, MESP1, SEH1L, EEF2, MEIS2, LRRC36, TIMM29, LRRC4C, NIPSNAP1, ACBD4, FAM219B, TCEA2, ATCAY, ZNF382, PDYN, RIC8A, DHRS2, BPNT2, BRCC3, SAMD15, PRDM11, KIF5A, CHAMP1, POU6F1, GART, ECPAS, RBFA, QPCTL, COL27A1, PTK2B, PLXDC1, SLC37A4, CORO1C, NFE2L1, ARMCX5, CYGB, MAP1LC3A, GRK3, MEI1, VAT1, ASB16, ZC3H7A, BBIP1, HCCS, RUSF1, CTXN2, SNX16, CYP24A1, EDN3, MEST, SACK1G, CARNMT1, PROSER3, TPBGL, LMO7, SS18L1, TMEM8B, CNTNAP1, TXNDC16, G6PD, SEC14L4, ZNF706, ACY3, DCAF11, GTPBP3, TADA2A, ZNF689, MLLT1, SLC37A1, AIFM2, SOCS7, SLC12A5, ARL14EP, HSDL1, SPOCK2, SBK1, JPH3, VPS51, PDCD11, CCT8, HSPA8, DTWD1, LSM14B, PGAP6, PGRMC1, JMJD6, PDZD8, DUSP8, GNG2, FBXO3, PCNT, HOMER2, EIF2S3B, MEAK7, TAB3, LRRC57, RBM11, CACNA1A, LYSMD4, LRRK2, LRRC56, TSC22D3, CADM1, EIF1AD, B4GALT5, ELAVL2, DACT3, AKAP5, NLE1, PPFIA3, COL6A1, SUMO3, FLOT2, UNC119B, NLRC3, LIPG, SLX9, TIAM1, CYTH2, P2RX5, TIMM8A, SAFB, MRLN, CHRM1, ZFAND5, C9orf40, ADISSP, RPS6KA5, EYA1, SEZ6L2, CACNA1G, TSHZ3, ASPHD2, FLRT2, MYCBP2, BRF2, LRIT2, ATP6V0D1, NIN, DMKN, VSIG10L, DNAJC9, KLHL9, LYNX1, KCNC3, NECAB3, KCNN1, PITRM1, PIP4P1, NEURL4, INPP5J, TOMM34, PALM, GAS6, RTN4RL1, SHD, STOML1, KCNMB4, MIS18A, FBXO21, LTK, PSMC1, SLC24A3, ENDOV, PLA2G15, TMEM223, PITPNB, PWWP2B, DDA1, SMARCA2, PDE1B, RASGRF1, SLC1A1, DHX40, ANKRD42, WASHC2A, TMSB4Y, CLSTN3, APMAP, TRAPPC9, RTN3, RFC5, C10orf95, RHOF, ARNT2, TP53RK, ALG12, AFG3L2, CALR, TTLL1, RNF6, DACH1, UGCG, RILP, TLK2, NEDD4L, FBXO34, JAG2, NCAN, MAGED4B, STMN3, ATXN7L3, NBR1, SMIM45, CNNM1, SLC1A6, CCDC62, SRPRA, ABCF2, PLD6, CSNK2A2, PARVB, ZNF711, KATNAL1, EPS15L1, WWP1, DNAJC28, GDAP1L1, EEF2K, ATP1A3, AP3B2, GRIA4, RTN4RL2, FANCF, RALBP1, EXOSC1, RAB2B, KRT81, RPAIN, CCDC157, TAMALIN, GLS2, SLC2A13, CDC50B, TIGAR, MAP3K14, TRHDE, PI4KA, CDC6, BRAP, EPOP, C20orf202, HIPK4, FXYD2, LIG3, MAGEH1, LMO1, KREMEN1, SUPT16H, ZNF623, HCN4, GRP, ANKRD54, PELI3, LURAP1L, FLT3, SPMIP5, MEGF8, ZNF286A, SLN, LMNTD2, DNAJA3, UBE2D1, GPR12, ABHD8, ZFP3, CCDC106, RIOX1, MSL1, PEX26, C12orf75, USP12, CES4A
Column: elife-70779-fig8-data2.xlsx-Raw_enrichment_results-Unnamed_205
Caption: of the adjusted p-value of each term. See also Figure 8—source data 1 and **Figure 8—source data 2**  Enrichment results of the genes in the consensus module (colored ‘turquoise’)

Genes (368): SCYL1, LRRK2, GSPT1, BLOC1S3, CHPF2, CHAMP1, CFAP119, GPRASP1, TUSC1, GNG10, GGT7, BCAS4, SLC35E1, DCAF11, C14orf132, TNK1, MAP1LC3A, MAST3, USP25, AARS1, ASPHD2, GFOD2, SEC14L6, SHOC2, GAL3ST3, VLDLR, KLHL10, USB1, DOK5, AMIGO2, GINS3, CCIN, NEFH, SLC9A5, NUP50, NPHS1, MBTPS2, CLMP, SREBF2, ZNF567, RIC8A, DCUN1D2, FAABTP, MFSD11, CAMKK1, TIAM1, XK, SNAP29, TLNRD1, SCAF1, ERICH6B, PIANP, MYCBP2, RAD51AP1, SEZ6, INSM1, ANKRD52, UBQLN2, SLC1A6, AKR1E2, TUBA8, PTHLH, ATP6V0C, KRABD5, NMRK2, IL17RA, IPO4, TRIM66, DPH1, UCHL3, MSANTD4, SNN, RCN1, ESCO1, MUC6, USP10, POLR2C, HS6ST3, ZNF793, BAIAP3, NECAB2, NCAM2, FAIM2, CCDC25, TXNDC16, MMS19, KRT8, FAM156A, PPP3CB, MN1, PPP2R5B, POLR3E, SOX1, DLG2, ACOT8, TM9SF4, CDC123, HEXIM1, ZDHHC21, RAD51D, GAD2, PLPP6, CLTC, NDUFA9, SMARCA4, ASAH2, PHLDB3, VPS35, FBXL20, PPP1R1A, KLHDC4, STK35, ECD, PYGB, SLC16A8, TMED3, ATXN7L3B, SPRYD3, PDE4C, NUP88, NPTN, LMTK3, SORCS3, DESI1, KRTAP5-1, SLC7A1, RPA1, SYT13, ZSWIM4, SEPTIN3, TMUB2, SEC61A2, WDR74, LRRC20, SUSD1, HRK, PRR14L, TTC5, SLC45A4, KNSTRN, KCTD13, PIP4K2C, SLC35E4, FSD1, DUSP14, TM6SF2, SVIP, ZNF512B, RALYL, ZC3H7B, FOXRED1, SUPT16H, TRIM9, ZNF689, RAB2B, C2CD4C, ARHGEF9, HAS1, ZNF503, SLC17A7, BECN1, VAPA, ABCB9, CACNA1B, TTC19, PVR, MOAP1, SPTBN4, PDZD8, AHSA1, PLPPR3, MOV10L1, KLHL35, CDH22, EXOC6, EPOP, CAMKK2, SART3, PCBP3, LMNTD2, RPAP1, FGF14, NR4A1, FXYD6, FKBP1A, SLC27A2, KCNN1, MIS18A, GPR137C, CDK8, RASSF7, GAL, CAPRIN1, RTN3, SULT1A2, DOP1B, YWHAH, CRHR1, COPG2, AAGAB, LCN15, NOS1, RNF6, C1QL3, LRFN3, PKNOX1, NPAS1, TRAPPC2, HSPH1, SYNGR3, GABBR2, CYB561, ATP2A2, ZFTA, CACNB1, CCSER2, DTX1, KCNB1, WSB2, RPP25, UBE2Z, CA10, CCDC6, LYSMD4, GOT1, PANX1, MARK4, TMEM268, SS18L1, ACTR6, NTHL1, BTBD1, AKAP8, URB1, DENND5B, ZNF681, TRMT2B, PIGT, B9D1, AP2B1, VAT1L, CARNMT1, CERS3, KBTBD6, UNC13A, HSPA12A, JMJD6, SCN8A, OSGIN2, CYP1A1, HSD11B2, ANKRD27, CDH7, USP12, APLP2, HAUS2, PRKCB, TFAM, HSD11B1L, CALM1, INPP5A, GPRASP2, YPEL4, MSC, EPN1, CNTN1, SLX9, TMEM132D, ATP6V1G1, GID8, DBP, ASH2L, INSYN1, LY6E, CREBL2, GLA, ACOT4, GFRA1, MESP2, IKBKG, CEP76, BCL7A, AZIN1, PIP4K2B, LRRC4B, NETO1, SPATA7, ADRA1D, SLX4, ABCC8, MCAT, SLC35F2, SCEL, HYOU1, ELL, FASN, RAPGEFL1, TOX4, TOR1A, PAK3, RAB18, RUNDC3A, NMRK1, ZFP90, NUAK1, NOVA2, RAB11FIP3, CAPN1, DNAJC25, TMEM62, CABP7, NPTX1, CDKN2A, MPP3, FLCN, ZNF526, ARMH4, CDC25B, DUSP3, FAM110B, GPR68, SPTB, ENOX1, RASL11A, CKMT1B, AKAP5, OCRL, MAGED2, CHRNA2, PSPN, DPP3, ZPR1, CCNP, PITPNM3, LOC102724594, RAD23A, RASL10A, CYTH2, GART, ARMCX2, ZBTB7A, CALHM1, PTGES3, PITRM1, ZNF707, BTBD6, KBTBD7, SPRED1, INHBE, PDPK1, API5, PARN, RNF152, SLC2A14, GTPBP3, ASB16, FITM2, CACUL1, PRDM4, GLYR1, SLC68A1, MYO5B, SIRT3, ZC3H7A, LSM14B, SEPTIN6, ISLR2, DUT
Column: elife-70779-fig8-data2.xlsx-Raw_enrichment_results-Unnamed_206
Caption: of the adjusted p-value of each term. See also Figure 8—source data 1 and **Figure 8—source data 2**  Enrichment results of the genes in the consensus module (colored ‘turquoise’)

Genes (368): NEURL1, SULT1A1, SULT2B1, TIGD3, IFITM10, NDFIP2, ZNF410, FOSB, CCDC34, ARHGEF25, STAU2, SGSM2, ARNT2, SPC24, DNAJC5, SHISA9, FIGNL2, MMP15, B3GLCT, UGCG, TEX30, INIP, ATP2A3, NIPSNAP1, SSBP4, CAMK2G, STRC, KLLN, DESI1, FTCD, CS, GDPGP1, GALK2, IGFBP6, USP20, CAMK1D, AKAP8, PDPK1, ANKRD24, GNG10, SPIN3, ACTR1A, DEAF1, CCDC25, GSKIP, BBC3, KCNV2, BAHD1, NOMO1, TMTC1, UBL3, SLC5A3, MORN4, RABL6, MFSD11, CRIP2, GINS1, CDH8, C19orf12, ADCY9, CCDC157, CACUL1, TOMM40, PARP2, KNDC1, GSPT1, CCNDBP1, CLP1, NRIP1, CFAP119, MAST3, URB1, TP53RK, UNC79, MN1, SF3B2, KDM2B, ELAVL2, SYNE4, TRHDE, AP1B1, SPOCK2, APP, CABP7, ORC6, PDZD8, PRIM1, MLLT1, SLC35G6, CSNK1D, RAE1, RPTOR, ZG16B, UBXN2B, PTGR3, CDCA5, KATNB1, NMRK1, SPRYD3, NDUFA9, SLC2A3, ANKRD52, CYP26A1, RASSF7, TNFRSF13C, TMEM106C, CDKN1B, DYNLT3, KCNMA1, RACGAP1, TMEM121B, NBR1, KCNC2, TSNARE1, CTSA, SCN4B, AP1M1, EEF2, ZNF610, NCAM2, ST3GAL2, ARMCX1, ZNF267, CDC123, NR4A3, C11orf68, MED26, WSCD2, GSS, SYNJ1, WDR88, KIRREL2, MED31, DDX54, NRIP3, AP1S2, SHC2, RASL11A, EIF3A, GPR179, FXYD2, LRRC37A, DNAJC9, CENPV, RNMT, SIM2, WASF3, SMARCD3, HSD11B2, CTU2, P2RX6, TMEM35A, BAIAP2L2, GPR137C, TESMIN, ZNF668, B3GNT4, AMN1, ACOT9, ZNF365, CD274, FLT3, THOC5, CERS3, PPP5C, KIF5A, PARPBP, FUT1, SIAH3, LY6H, ASAH2B, SULT4A1, MBD1, SIPA1L3, ZFP64, XRCC1, PIK3R2, GUCY1A2, SAMD10, GAS6, TRPC5, ZDHHC24, PLAA, CACNG3, CALB1, TXNDC16, HSD17B12, TCP11L1, PHYHIPL, GMPR2, TMEM268, TMSB15A, VPS11, UPF3B, MED16, CERK, TAOK3, TMEM62, HIPK4, ADRA2A, TSPYL2, KBTBD7, CDR2, AKR1E2, PEX26, HRH3, LSM12, TIMP2, TMX3, GDPD5, NXPH3, CORO2B, IPO4, LMO7, GGT7, GALNT8, RIMBP2, MAPK3, TXNDC11, SPMIP5, PITPNB, POLR3B, FAM171A2, OSTF1, PTGIS, PIP4K2B, DKC1, GIT1, HLF, TTC39C, ISLR2, ZNF14, TTPAL, IER2, TSLIG3B, PRMT1, PPP6R2, TOLLIP, ATXN7L3, RSL1D1, ANAPC7, TMEM59L, KIAA0513, KSR2, CCDC32, MAPK8IP3, TCF20, ATP6V0D1, DGKH, PAFAH1B3, MTRFR, SS18L1, SORCS1, GNPNAT1, NAPG, ACE, GNE, MED9, GRAMD1B, GPRASP3, STAR, PSMD13, GPX2, TM6SF1, HEXIM2, TOX4, NOP56, ADAMTS8, CYP1A1, DACT1, C11orf87, COASY, PIWIL4, TTC8, RASL10B, MPP3, THAP11, TTLL12, LASP1, KCNC1, SLC35C1, RTN4RL1, UTP14A, NECAB2, PPHLN1, KCTD17, ELP3, CHTF8, PDHX, SIRPA, MASTL, MAP1S, F7, ERCC2, PANK2, TIRAP, ATP6V1C1, KLK7, FBXO22, GPRASP2, OBI1, ZNF106, SLC38A8, SPTB, CALML3, SLC35E4, FAM161B, CORO1C, OSBP2, BCAS3, PLXNA4, NUMBL, SLC25A41, PTMS, ASB7, FBXL20, YWHAH, WFDC2, WIPF2, CCDC88C, PRNP, RPS6KA5, SUCLA2, KRT18, ABAT, ZNF829, STARD5, FREM1, NTHL1, HACD1, AKAP10, MARK2, PKD1, HUNK, USP51, TUBB8, ASTN2, SPINDOC, ZFTA, CA13, PALM3, RAB2B, ZSCAN5B, WAC, TMEM191B, ALKBH1, GABPB1, FBXW8, SIRT3, ME3, CPLX3, PRMT5, OXGR1, NAPB, EPS15L1, PIGQ, SYT1, ADARB1, RRN3, CHUK, MPND, NEUROD2, RUNDC3A, AMER1, SACK1H, U2AF1, RPAIN, LMTK3
Column: elife-70779-fig8-data2.xlsx-Raw_enrichment_results-Unnamed_207
Caption: of the adjusted p-value of each term. See also Figure 8—source data 1 and **Figure 8—source data 2**  Enrichment results of the genes in the consensus module (colored ‘turquoise’)

Genes (363): LHB, VAC14, MNT, DPF1, CPT1C, PI4K2A, DET1, SYAP1, UBE2L5, SUPT16H, MMP17, ALKBH8, RAE1, G6PC3, ZNF287, PACSIN2, XPNPEP1, GSS, PNMA8A, FJX1, MEI1, GALNT8, GPR137C, PSMD13, HSPA12A, DDX28, CABYR, MMD, SPOP, GALR1, ZNF385C, RAB15, USB1, AJM1, GGNBP2, POLR2A, FBXL19, SUDS3, STN1, DNAJC28, CDH24, SYNDIG1, TEDC1, RAB3A, CHAMP1, TRIM32, ZG16B, ZC4H2, SPRYD3, SPINDOC, RUNDC3A, POLR1E, VRK1, KCNN1, GPR107, SCN2B, OBI1, MSL1, RASGRP1, IL17RA, LRRC56, ARMCX5, ELP3, MRM1, ZFP37, NAB2, VWA8, CPEB1, MEGF8, ATP6V0D1, ANKRD16, ZNF778, EPS8L2, FAHD1, BRSK2, DBP, CKMT1A, GPR12, PLCXD1, PIP4K2C, RAB3D, MADCAM1, LRFN3, TMEM191B, MIS18A, CPLX3, FAM161B, SAMM50, FRY, LURAP1L, USP7, IFIT1, FAM171A2, CAPRIN2, C17orf100, TP53TG3D, LRRC57, SHD, RAP2A, RPUSD2, GPR68, USP22, PACS1, EFL1, PCBP3, PNPLA3, RNF113A, TMEM191C, GEMIN7, SULT1A4, RHBDL3, MAP6, RCOR2, CSNK2A2, ZC3H7A, ZNF582, ATXN7L3B, ATP6AP2, CCDC7, FOXK2, LIG4, COL2A1, CTSF, CABLES2, FGD1, ZKSCAN2, UGCG, METTL15, MYG1, UNC45A, RABGGTA, TTC39B, MLX, ZNF689, NETO2, UTP4, KIRREL3, CORO7, ADNP, RNF215, R3HDM4, GIT2, GRINA, SLC35E1, TAOK3, RBP4, NAALAD2, TDP1, SOCS7, RFPL2, WNT3, BAIAP2, PEX26, PARN, CRB3, SCN3B, ASIC1, ARMCX2, CCNE1, LASP1, CARMIL2, ZDHHC5, SUSD1, TUBGCP2, LMAN1L, ARHGAP20, VPS51, ZNF512B, PNOC, STX17, LRP3, PKD1, SBNO1, MAP3K14, CCDC157, CCDC47, MEIS3, TP53RK, OSBPL8, UBXN6, PITPNM3, VAPB, NF2, RFK, BAG4, VPS33A, ZMYND11, MPP2, SPNS2, IGFBP6, SLC25A23, SYNJ1, SLC25A32, TUSC1, ACOT8, TMEM184B, RIMS4, SEL1L, VTI1A, EIF2S3, PLXDC1, SLC25A45, FXYD6, VSIG10L, KCNA1, TLK2, RAB18, ARHGEF9, SLC35D4, HS3ST2, GSG1, CSTF2T, HRH3, GPN3, POLR3A, AKAP11, RAB26, UBE3B, CACNA1A, NT5DC3, GPR162, TBC1D22A, C19orf12, RNF24, ZSCAN2, UBQLN2, CAMK1D, BCAS4, SLITRK1, ZNF585A, NEUROD2, KCNB1, LTBP4, CMTM4, BICD1, ZNF529, RTN2, ZBTB7A, MARK2, TM2D3, EGR2, MICU1, RBFOX3, TCEAL1, GSE1, NECAB1, DOK6, ELL, GSPT1, PRICKLE1, TMEM266, MTUS2, OTUB2, EIF3A, SSTR3, ASTN2, IPO7, PIK3R2, ULK3, STK35, MRPS16, GLS2, CRYGN, RAB27B, COQ6, CHAF1B, TOX4, TAMALIN, GMPR2, SERGEF, RIC8B, KLHL33, CTSD, MCTS2, ADPRHL1, CACUL1, EXOC4, NEFH, PYDC1, DMXL2, MEIOC, CWF19L1, BMERB1, SHISA9, PITPNB, IRGQ, EPS15L1, DAAM1, TPCN2, ARVCF, FOSB, OPCML, ZNF528, SDCBP, AP3M1, RHOF, BEX1, DEAF1, SLC23A2, EGLN2, RRP1B, SUCLA2, WWP1, MPP1, RAI1, MRLN, SLC1A1, PPFIA2, SLC7A1, ADAMTS5, HLCS, CS, AP1M1, MBTPS1, ADGRB1, CSTF3, CABP7, FBXO21, ZSCAN29, MPPE1, SESN3, TK1, CYP1A1, MMP24, PDXDC1, RAB40C, DTWD1, PISD, PYCR3, NDFIP2, IFNAR1, RITA1, CCDC3, ARHGAP36, DNAJA1, FLYWCH1, GRK5, STAM, EIF1AD, UBE2W, NUDT15, FOXJ2, DPAGT1, TCEA2, CD82, SMIM45, OSBP2, GNPNAT1, BMP4, USP12, OSTF1, SFXN2, TRIP11, USP25, AVP, HTR2C, PRKACA, PUS7L, CRY2, KLHL26, SULT2B1, BEX5, TMEM38A
Column: elife-70779-fig8-data2.xlsx-Raw_enrichment_results-Unnamed_208
Caption: of the adjusted p-value of each term. See also Figure 8—source data 1 and **Figure 8—source data 2**  Enrichment results of the genes in the consensus module (colored ‘turquoise’)

Genes (365): PLBD2, MRTFB, PARN, B9D2, FLRT2, ABTB3, TAFA5, C16orf95, TMEM255A, TFAM, ZNF875, SLC7A1, BCL11B, TUBB4A, MOB2, POLR2E, SLK, ARL14EP, GATD1, MAPK8IP1, PLPP6, FBH1, PANK1, DNM1L, SRRM4, SLC6A15, ZSWIM3, VPS26B, ASMTL, DENND5B, KSR2, CRHR1, GPRASP1, TIMP2, PARVB, PKP3, DCUN1D2, NSMAF, CFAP119, SEMA6B, MED26, AS3MT, TMEM70, KCNA5, C17orf75, KCNJ12, SLC35G1, CCNE1, FAM219B, SIM2, LSM12, TRIM69, HIF1AN, DLG4, STX1B, RAP1GAP2, ENOX1, RPRML, ACACA, CDS2, NIP7, CCDC6, TRIM32, RASL11A, GPI, CALM3, IRS2, ZSWIM4, ZDHHC21, NDFIP2, CCDC87, DBF4B, CUL2, LYPD5, SYT1, JKAMP, OPA3, CDIP1, SLITRK1, ZNF592, RAB26, ZNF28, ELFN2, CCT8, VPS35, CNFN, PEAK1, SAMD10, COQ6, YPEL1, GFOD2, KREMEN2, PCNT, CCDC144A, FSD1, SHISAL1, KCNJ1, NKPD1, PGAP3, MYG1, PIP4P1, RMC1, NPIPB12, SPHK2, LRRC37A3, DDHD2, DYRK1A, PHLDA2, KL, NIPA2, IPO5, RAB2B, B4GALNT1, MOCS3, NYNRIN, SLC7A8, ALKBH6, SNAPC3, KLHL13, ARC, NCS1, SLC27A2, JPH3, TSHZ3, MPZL3, SLC66A2, RBBP7, LDHC, TMSB15A, KATNAL1, ZNF843, PPP1R3E, ZFP91, HCN2, RSL1D1, RCCD1, PLAA, FBXO16, KLC2, SLITRK5, PSMC1, KCNA1, NXPH4, PLXDC1, PDXDC1, MMP24, RNMT, ADGRL1, CPEB1, SEC14L4, PTGIS, RFK, NOG, RAPGEFL1, ABCC1, FSIP1, CALY, ZNF623, RRP7A, AQP7, URB1, LIN7B, SMNDC1, SKIDA1, MYBBP1A, OSBP2, ATOH7, HPRT1, C2CD2L, PTGES3, CRTC1, SYNGR3, RPTOR, REX1BD, NECAP1, TTLL1, PRKAG2, INVS, YWHAB, ZNF649, P3H3, RIMS2, DENR, GRK5, ESRP2, TANGO2, INPP5F, PNOC, GRIN2B, HSPH1, DEPDC5, ZCCHC18, CTR9, DIP2C, MROH1, DDX55, SLC8A2, CHGA, NR4A1, LMNTD2, FAM216A, CPNE7, OPTN, STT3A, TGM1, DCLRE1A, SMARCD1, CALCOCO1, ZFY, EGLN2, SCN4B, ELMOD1, ZNHIT2, CNTN5, SUSD1, GPHN, ST8SIA3, CALB2, FAM117A, KCNH4, PGAP6, GLS2, KCNC2, RAB40B, SHISA9, TIAM1, TMOD2, ARHGDIG, FBXW5, TMEM117, ZNF667, PPP4R4, RHBDL1, SLC35E1, OTUB1, USP12, GNPNAT1, G6PC3, GLCE, APMAP, CASK, GNAS, PIP4P2, PEX26, ATF5, CCDC3, EIF5AL1, TMEM229B, DHRS11, FNDC3A, SLC35B4, MAST3, TUBGCP4, CIT, CABLES2, ZNF382, PDE4C, INIP, NOTUM, SSBP4, TSPAN18, DNAJC28, SENP3, API5, EEF1A2, PHF20, WNT11, ATP2A2, TOM1L2, UQCC1, NETO1, EPOP, ARHGEF25, BRINP1, MMP15, SREBF2, CREB3L3, AMER1, AP2A1, EARS2, LZTS3, RNF215, HSP90B1, ITFG1, LTBP2, DGKH, FUT1, GOT2, HAPSTR1, SPIN2B, PDZD8, CST6, CDKN3, KCNG1, AVPI1, HSDL1, FBXO3, RETREG3, CYB561, NEFH, NIPSNAP1, OPRL1, BTBD1, RAD51, RCOR2, EIF3A, OSGIN2, EIF4ENIF1, CCDC88C, OCEL1, PUS1, PFKM, CHORDC1, MEIOC, RTTN, MARK2, TP53BP1, NOP56, SCYL1, RBM23, SULF2, CDH2, HS3ST4, MESP2, BCL7A, TPX2, SIN3B, ANO1, MPP7, FBXO10, CACNB1, ULK3, PARD6A, MCU, GCNT1, RAB22A, DGCR6, CPLX3, IFNAR1, PLPPR2, SIK2, PDXK, TCEAL1, PARP2, KCNJ4, KIAA0753, GIT2, BSPRY, HAUS2, PPP3CB, TUBA8, GGN, PDK3, MAGED2, SYN3, CHAF1B, IGFBP6, PJA1, EPS8L2, CASKIN1, SLC23A2, HDAC5, RRAD, WDHD1, ZNF503
Column: elife-70779-fig8-data2.xlsx-Raw_enrichment_results-Unnamed_209
Caption: of the adjusted p-value of each term. See also Figure 8—source data 1 and **Figure 8—source data 2**  Enrichment results of the genes in the consensus module (colored ‘turquoise’)

Genes (363): DUSP8, ZNF468, DPF1, HSPA14, SNX32, LRRC56, GAREM1, SH3GL2, ECD, GALNT9, MOAP1, TAOK3, KCNC3, SUPT16H, RTN1, MLST8, SYNDIG1L, ARHGEF9, PRC1, PIP4K2B, FBXL19, POLRMT, B3GNT4, TM6SF1, MAGEH1, TTC5, PHKB, GVQW3, SLC35E4, LEO1, FDXACB1, ZNF567, ALG12, ZFP37, TADA2A, PABIR2, SPRING1, ATRNL1, ZMYM3, ITGA3, MSL1, OPTN, TUBA8, GRK5, KLHDC4, IL17RA, PHLDB3, INIP, GLT8D2, GPRASP1, FBXO34, ASMT, FBXO16, JPH1, SUGP2, ANAPC7, DUOX2, FZD3, FBXO31, CAPN1, CALM1, NEDD4L, QPCTL, TMEFF1, CNOT4, SF3B2, CELF2, CHAC1, XKR7, TTLL12, CBX6, B9D2, CDH8, HLCS, ADISSP, ZFP28, ELL, GABPB1, CIT, INPP5J, BICDL1, EGR2, SCX, GDPGP1, TIPE1, CACNB1, C1GALT1C1, TMUB2, CD274, UQCC1, SSBP4, BICD1, GCNT1, SFTPA2, TCEA2, DUS1L, SAMD10, GART, GID8, KRT8, PRIM1, CDS2, PRR14L, NELL2, FAM90A1, GRIA4, RASSF7, LINGO1, TUBG1, MED26, ITIH2, CALCOCO1, SLC25A16, ANKRD24, STIP1, PTF1A, HYLS1, ZNF615, AR, TMEM59L, AKAP11, ALPK3, TOX4, MAZ, KIF20B, LOC102724594, SYNJ1, GSTO2, FAM219B, CCDC7, SLC7A6, CEND1, ULK3, PANX1, GATD1, EDN3, ARHGEF7, ZCCHC12, RUNX1T1, ZNF519, CBARP, PDZD7, GRIN2A, TUNAR, YARS2, SCARF2, GLB1L3, CAMK2G, RASD2, UBFD1, CYP46A1, GCHFR, HUNK, TBCD, SIN3B, BABAM1, ALOX15, UBE2L5, OTUB1, LOC122526780, ERICH6B, SPTY2D1, CARS1, UBXN6, SHANK2, ABCG4, MAP1A, GATD3, TACC2, ADAD2, PHF20, GPRASP2, PRDM4, RTL9, ARMC6, ARG2, CDH24, TAB3, VPS13A, THAP11, NOMO1, CYP24A1, THOC5, CD82, FBXL20, PCP4, SPPL2C, PVALEF, ZFYVE27, EFTUD2, NECAB1, ANKRD27, DBP, INPP5F, LARP4B, CDK5R1, FRMPD1, PIP4P1, PKD1, PLD6, ELAVL3, CANT1, CHRM4, TSPAN19, FBXW2, LRP12, TULP2, CNNM2, STK24, HROB, DNAJA1, ZNF618, MCAT, TLL2, TIAM1, KPTN, SPATA2L, UBL3, ATP9A, DGCR2, GSPT1, MEAK7, VAMP1, RYR1, BMP4, ASB8, TSHZ3, ORC6, ZP1, DCT, RAB3A, CES4A, R3HDM2, ZNF335, GLYR1, GNRH2, P2RX5, NF2, CHGB, OCEL1, EXOC3L2, FBXL16, KRT222, GID4, HMCN2, ZNF280B, PYGB, CCDC92, DACT3, PGAP6, NETO1, SLC35F2, AKAP8, NOMO3, YWHAH, RABGGTA, TNFSF9, COASY, LETM2, ANKRD29, HDAC5, AP3B2, PHLPP2, CTU2, TMEM38A, PSCA, CAPRIN1, CYP27B1, ZNF473, TNFRSF13C, NOVA1, GPN3, B3GLCT, DNAJC28, CRTC1, DUSP14, RUSF1, OSBP2, AQP3, TRIP11, RCN1, TMEM229B, BMERB1, CUX2, B4GALT5, RTL6, VAPB, C19orf73, GNB1L, PTGIS, SPTBN2, MAN1B1, GALR3, CDADC1, KCNA5, KIF23, ADGRL1, CFAP20, FBXO22, RGS9, TMEM25, LIN7A, RBFA, SLC38A1, RAB40C, ACYP1, DGKE, ZNF574, SHBG, GNB3, PDCD2L, RAB9B, TUBGCP5, MRTFB, PKMYT1, H4C16, PDE1B, SLC22A17, GALNT11, OSBPL8, YBX2, KCNMA1, EIF2AK4, SCN2B, MYG1, REPS2, EIF4G2, CDK16, EPB41L1, ZNF25, SBK1, TP53I11, SLC7A1, TERF2, GALC, CNIH2, NPEPPS, ZNF707, ACE, CCDC157, PTGR3, PHYHIPL, NOS2, ABCB9, ADAM11, ESRP2, ZSCAN29, TP53BP1, GCH1, ZNF382, DUSP5, CA8, PRSS8, TTC39B, DYRK1A, MAB21L1, SPRN, ZNF223, LETMD1, SEC14L4, KCNS1, CASKIN1, BRINP1
Column: elife-70779-fig8-data2.xlsx-Raw_enrichment_results-Unnamed_210
Caption: of the adjusted p-value of each term. See also Figure 8—source data 1 and **Figure 8—source data 2**  Enrichment results of the genes in the consensus module (colored ‘turquoise’)

Genes (368): MAPK6, UBE2G1, ZNF575, LHB, AKAP8, BORCS8, BSPRY, RBM20, VPS33A, RNF215, RPRML, CAMKK1, VPS18, ANXA11, FBXO27, SEPTIN5, TCP11L1, ASXL3, FASN, CCR10, FAM216A, NPIPA7, DCLK1, FBXW2, BRAP, MTPN, SPATA7, PIGQ, FZD3, FLRT1, IFITM10, KPNA3, STIM1, SAMD14, WDR37, LANCL3, YWHAH, IFNAR1, PPIP5K1, AP3M1, ZNF668, TLE4, DNM1L, AMER1, AFG2B, WFDC1, KLHL26, CDT1, GINS1, OCEL1, CFAP410, CCNY, AGAP2, MCOLN1, FUT1, SUDS3, QTGAL, NONO, CALCOCO1, TP53AIP1, ITPKA, PGRMC1, GDAP1, C2CD4C, ESRRB, GABARAPL1, BABAM1, LTBP2, RAD51D, PLA2G15, POLE, GNAZ, CELF2, RNF152, NCAM2, HUNK, BMS1, SCRT1, SUGP2, MSL1, CLDN6, ABCC1, LASP1, NTRK3, DDX21, RBFOX2, NMT1, SMPD3, RBM12, SNN, RIC8A, FAM219B, GDE1, SMIM10L2B, BICDL1, CHRNA4, LMNTD2, PACS1, OSBP2, CAPN5, TSPAN18, IDH3A, SCARB1, UBE2L5, RHBDL1, BEAN1, TTC7B, CSRNP2, JPH4, REX1BD, PPP1R1A, SMIM17, HSPA14, GNG13, PANX2, MED31, LURAP1L, NMT2, CSTF1, ARCN1, STRN3, EIF1AX, PDE1B, SHISA9, URB1, METTL1, SFXN3, EML1, RUNX1T1, INPP5J, NRBF2, LRRC4B, POLR1G, UBL3, TM9SF4, ZFPM2, PVR, RRAGA, ZNF30, MSANTD4, SIAH3, NLGN4Y, PTPN5, AKAP1, UNC45A, ZSCAN2, ATP1A3, NCAN, CDH22, MAFG, RPP25, WDHD1, PRDM15, BEX1, SPIRE2, RNFT2, EFNA2, SDR9C7, PLEKHA2, VAC14, RNF26, XIAP, PLPPR1, PDHX, KPNB1, CDC25B, EPB41L1, PRUNE2, INPP5F, TINCR, DEAF1, CBX8, GFRA1, NOP9, BCAS4, FAM24B, KCNE2, CSNK2A2, TCEA2, TTC39C, TOP6BL, UPF2, ZNF875, TUBGCP4, TRMT6, SULT1A2, ZNF540, TXNRD1, WFDC2, XRCC2, PJA1, NAV3, SIN3B, DEDD2, STAC2, GSE1, PI4KA, ASS1, CCDC157, GPRASP3, AMBRA1, DMWD, ARG2, EXTL3, LRRC36, DDX25, PPFIA3, H2AJ, SIX4, PDE2A, TMUB2, ELL, PDE4C, CYP2E1, ACBD4, AVP, LONP2, SFRP5, DLGAP4, RAB35, C14orf132, DDA1, TACC2, TNK1, EIF4ENIF1, ARHGAP20, ZNF41, TIGD3, MAP1A, MINK1, TBC1D8B, SUPT16H, KL, SOCS7, LRP3, MPPED1, ARSL, TMEM25, CACNG5, NUTM2B, WSCD2, MLST8, PALM, CIBAR1, KLHL33, ENOX1, THNSL1, ASB16, CLVS1, GALNT18, LY6K, HS6ST3, NR2E3, DEPDC5, LOC102724594, PPFIA2, KLK5, GLB1L2, NOL6, GART, ACLY, CLSTN3, AMIGO2, RETREG3, DNAJC9, SHD, GPR83, NEURL1, RAB14, ARVCF, INHBE, IFFO1, PITPNM2, LGMN, B3GLCT, BUB1B, ZFP37, GRIN1, RAPGEFL1, PLEKHA1, SLC38A1, KIF12, DYRK1A, KRT18, SV2B, REM2, SNAPC3, SACK1H, TTLL12, SLC35F4, B4GAT1, SLC66A2, SORCS3, BCO2, SLC16A8, NLK, AP1G2, MYPOP, ZXDB, CATSPERZ, NTS, GGN, DDX28, ESCO1, NIPSNAP1, PRRT2, CBX7, ZNF653, PMEPA1, SLC37A1, SLC25A22, PDXDC1, LYSMD2, NUP50, MAGEL2, EFNB3, ACTN1, ZNF778, WIZ, PRDM11, KRABD5, LSM14B, FLCN, HTR7, RBM23, PKP2, TCF20, AQP7, PEAK1, ATXN7L3, TMEM59L, C11orf68, PRPF19, TRIM72, FBXO34, ABHD8, CACNB3, PTGR3, PARN, ZNF845, HDIP1, GPN3, TM9SF3, TMEM191B, NAPA, VAMP1, ADNP, ADPRHL1, DCAF10, PPP2R1A, RFPL2, PAK3, PSMD7, CCDC6, SLC7A8, PGP, DRG2, DMKN, KCNH6, PEX26, TM9SF2, UBR7, PRKCB, ABAT, DZIP1, STIP1, NPAS1, BTBD1
Column: elife-70779-fig8-data2.xlsx-Raw_enrichment_results-Unnamed_211
Caption: of the adjusted p-value of each term. See also Figure 8—source data 1 and **Figure 8—source data 2**  Enrichment results of the genes in the consensus module (colored ‘turquoise’)

Genes (371): PIP4K2B, U2AF1, TMEM97, NMT2, SBNO1, RAP2A, SYT1, BSPRY, PCCA, SLC38A6, ABHD8, ARCN1, RAB14, SHC2, SNAP29, RPP25, OXGR1, SLC35E4, AREL1, RAB22A, MTMR4, DACT1, PPP1R3E, KATNAL1, PRPS1, EPS8L2, AMIGO2, TOMM40, SUMO3, CDC6, IRF2BPL, RAB35, GPR158, NPIPA9, CORO1C, ERICH6B, PDCD2L, RASGEF1A, DRG1, KCNK4, MLLT3, ZNF610, SYNGR1, SORD, ABCC1, ZNF267, NDN, FOSB, PDXDC1, CABP7, SIRT3, SLC39A4, PRSS3, TSC22D3, KLK5, TMOD2, TRIM72, MED9, C16orf95, ANKRD29, EIF1AD, ZNF385C, GALNT16, C10orf88, TCF25, THEM6, DDX6, GOLGA7B, MAP1LC3A, TACC2, PGAP4, BBC3, ALPK3, ABCA3, PDP1, DOP1B, CPNE7, CSTF3, TRPC5, REXO5, TANGO2, OR1F1, KIF11, ST8SIA2, ZNF503, SPRYD3, NELL1, PTMS, PTGIS, DISP2, NUTM2E, NETO2, DNAJC28, C2CD5, DEGS2, TTLL1, DUSP4, SLC29A2, HEXIM1, FAM216A, ELFN2, SMIM10L2A, ATOH7, CMTM1, TNFRSF11A, ACTR3B, SLC6A15, UNC79, GSKIP, NDRG3, NCAN, PPTC7, FAM24B, UBOX5, ATP2A3, CACNG4, SAFB, KCNG1, XYLT2, ARMH4, MRPS16, TIMM50, C19orf73, CADM1, GLG1, DENND6B, SEPTIN6, KCNG2, CHRM2, ARHGEF17, POU6F1, TIPE1, TP53BP1, EIF4ENIF1, SLC25A45, WIPF2, APP, SULT4A1, KIFBP, CAMTA2, AQP3, VPS33B, ZNF540, N4BP1, PGAM5, TFF3, GTPBP3, TM6SF1, B3GAT1, CDH3, GAS6, MYPOP, GRIK5, RPS6KA5, INO80C, PFKP, SYN3, PFKM, NAB2, KCNAB3, LASP1NB, GUCY1A2, STS, FBXW8, KL, HS6ST3, TUBG1, GNB1L, CIBAR1, B3GLCT, ACBD4, STXBP6, SPRED3, HAPLN4, ARHGEF9, FBXO34, SGSH, HSD11B1L, PLEKHA1, SOHLH2, MANSC1, KIF21A, ASB12, ATG13, SCAMP5, WDR24, DENR, ARMC6, IGSF5, WIZ, DHRS2, ADNP, ESYT1, ADCYAP1, C17orf100, ZNF526, NOPCHAP1, NPEPPS, CAMSAP3, ZSWIM9, ZNF213, FXYD7, RUNDC3A, ACOT8, ELK1, KITLG, SS18L1, RTL5, RNASEH2B, PI15, CTSD, USP47, SYT13, BRI3BP, FOXRED2, BABAM1, SYNJ1, FAM171A1, PSMC1, FRMD3, HAPSTR1, ADAM9, SLC12A1, SYCE1, SPMIP5, NLGN2, IDH3A, ZNF649, TMEM191B, ECSIT, SULT1A1, DDA1, DLGAP4, GGH, AP1M1, TMEM59L, LTK, CD163L1, RASD2, NOMO3, PRMT5, ZNF365, GSPT1, CBX5, ZNF618, TBKBP1, SLIT1, IRGQ, MEAK7, KCNQ2, RBM23, EPOP, BBIP1, PROSER3, BMERB1, TAC3, COL27A1, CBFA2T3, MISP, CHGA, SORCS1, BMP2, DPF1, EIF2S3, HEXIM2, EXTL3, PRKCG, TP53I11, AP2B1, CACNA1H, NANP, NRIP1, PARN, TCEAL1, GRINA, TVP23B, SAMM50, CRTC1, WDR76, ESRRA, TULP2, ATXN7L3, ZDHHC21, ZNF843, PRR14L, GH1, DCAF12L2, KLF16, CYP27B1, ZNF778, TMX4, FJX1, PHLPP2, UPF2, URB1, HS3ST4, DET1, RRM1, RPUSD4, DYNLT3, SMPD3, RNF208, SENP8, CDHR1, SLC2A11, ARF3, ZNF248, NALF2, ALDH1B1, RAB40C, BTRC, SYT12, RAB2B, AP2A2, NOTUM, CABP1, SH3GL2, MYBBP1A, SRRM4, SEC61A2, PGP, OXR1, CABYR, FBXO22, KLC2, PHF20, TMUB2, ZNF219, BCL2L10, RBFA, SUCLA2, OPRL1, FOXK2, DNAJA4, NBEA, CHAC1, CARMIL3, DAB2IP, IFFO1, NOVA2, HECTD4, TMEM132A, HSD11B2, NEUROD2, SSBP4, MARS1, ESRP2, GINS3, CEP126, BAIAP2L2, ALG12, RASSF7, SLC17A7, SIK2, STN1, ARHGAP32, PAK1, PANK2, ACTN1, AP4S1, USP2, YARS2, CDIPT, ZNF835, ARVCF, CNTNAP1, PRDM12, SLC16A7, MIS18A, STIP1, VPS13A
Column: elife-70779-fig8-data2.xlsx-Raw_enrichment_results-Unnamed_212
Caption: of the adjusted p-value of each term. See also Figure 8—source data 1 and **Figure 8—source data 2**  Enrichment results of the genes in the consensus module (colored ‘turquoise’)

Genes (375): TMPRSS6, PSPN, UBE2L5, CDR2, BMERB1, TM6SF2, AQP11, MADCAM1, CPNE6, SHISA9, FAM171A2, MOAP1, PPP3CB, ADAMTS5, CSNK1G2, ZNF174, DMKN, ZSWIM3, EXOSC2, USP25, SYT16, ZNF468, OPA3, PITRM1, CLEC4G, RUNDC3A, PPFIA3, GABRA5, ZNF239, PRDM11, ABCD2, PARP2, PLEKHA1, PPFIA2, SEC61A2, UBQLN1, EPS15L1, NOMO3, EPB41L3, KRT23, ZNF25, ZFP3, BCAT1, ADAM32, MC1R, CLPTM1, SLC4A8, PARVB, EPB41L1, HSPA12A, CD6, SPINT2, DYRK1B, DDA1, CMTM4, MCAT, FRMPD4, TTC39B, TMEM184B, CAPN12, KIAA1549L, ZNF618, PTPRS, MPHOSPH8, SPATA2L, ACYP1, TMEM266, PGRMC1, CHAF1B, ZC2HC1A, PSMD13, GNB5, FAM171A1, CELF6, LEO1, NOL6, TPSB2, KCNMA1, DUSP4, MAPK8IP2, KCNH4, DDX55, UNC13A, RFPL2, ANKRD52, NBEA, RPH3A, KRABD5, ZNF630, EEF2K, BCAS4, CYSRT1, HRH3, UNC119B, PDXP, OSBP2, REM2, KIF5A, SIM2, GDPGP1, UBE2G1, TLE4, ADNP2, TMEM143, DKK3, SCARF2, DCLK1, PANX2, RRAGA, MOV10L1, AMER1, TESC, PDP1, EXOC6, SLC39A9, PDXDC1, CABIN1, PLCB4, TUBG2, ABCB9, HAP1, SEZ6L2, OTUB2, CCSER2, XPNPEP1, TRIM37, ATP6AP2, ATP9A, CCNA1, NDRG3, TOX4, GGT7, CARMIL3, TP53TG3D, NOVA2, SLC37A4, RIC8A, NDUFAF6, IGFBP6, SACK1G, OCRL, EIF4ENIF1, SLK, KCNN4, THY1, FRAT1, DGKI, SLX9, RNF20, SLC2A13, JKAMP, AP1G2, SFTPD, CNIH2, NRG4, RAB9B, IQSEC3, C12orf75, ZNF615, GSG1L, RPS6KA4, MGAT3, DNAJC28, UPK2, HK1, ATP6V1G1, RAP2A, CRABP1, CACNA1G, TMEM255A, ATP6V0D1, UBE2R2, RAB6A, SLC25A42, MBNL2, SLC35C1, SLC2A14, MUC6, KIF12, COG1, SLC7A6, RTL10, PTMS, MAP1A, CES5A, ABCC1, CCDC88C, TAF4B, PFKM, PHLDA2, GID4, PNMA8C, ESRRA, SRP54, ZNF263, CDH3, SHOC2, SYNJ1, GATD1, FBXO31, GTPBP3, WARS1, MSL1, HAPLN4, CACNB1, LONP2, DNAJA4, KITLG, CPNE7, C10orf88, ZMYM3, TRPC5, RGS9, SLC25A16, TBCD, RRP1B, ATF5, RBFA, GART, TOM1, BEAN1, CIPC, TRIM69, PRDM10, FAM24B, URB1, DUOX2, EIF3C, KCNK4, FREM1, CCNF, KPTN, ZNF529, ZNRF1, CATSPERG, GATC, SV2B, DEAF1, PNPLA3, CIT, P2RX6, SLC7A8, CRTAC1, KLK10, ANKRD13D, ANO5, ALKBH8, FASTKD5, TMEM272, KLHL26, EGR2, HSPH1, USP10, PKP2, SCAMP5, CCDC157, API5, TTC39C, VAPB, SCYL1, RLIM, MOCS3, LHB, CALM1, ATXN7L3, ULK1, INTS6, VRK1, LYNX1, FAM174B, PDE1B, ZNF772, NALCN, AP1M1, DUS1L, MAP1S, RNF41, NTRK3, VPS39, CSTPP1, UPK1A, TANGO2, TMX4, WNT10B, MINDY3, DSN1, RTF1, DHPS, ALPK3, MROH1, FNDC3A, COCH, CDC123, MCTS2, PPTC7, SRPRA, GGNBP2, DUT, P3H3, ZC4H2, ELL, TAFA2, PRR14L, SLC35F4, SLC26A11, SLC39A6, DPCD, NPAS4, PCP4, FBXL16, RSPO2, ZNF821, RUSF1, NAB2, GRIN2A, SP6, SIAH3, FDXACB1, NXPH4, TANGO6, CNTNAP3, PLPPR3, FMNL1, ATP2B1, GSK3A, CCDC184, FHIP1B, SLC9A6, PIP4K2B, HOMER3, VAMP2, KIFC2, NRIP1, ACSL4, PRMT5, GDE1, PLEKHD1, LHX6, KLHL9, VMA12, SENP3, CDH7, DAB2IP, SLC37A1, UBE3B, SMIM18, DPP6, HEXIM1, WDR24, IPO5, PSTK, ELFN2, CLTCL1, DEDD2, YWHAH, MBOAT7, BHLHE22, PTGES3L, ZPR1, CST6, GAD2, TGFBR3L, RNPS1, ALOX15, EEF1A2, BORCS5, KPNB1, LASP1, CUX2, KNSTRN, NEURL4, FRY, BIRC2, RNF24, DAAM1
Column: elife-70779-fig8-data2.xlsx-Raw_enrichment_results-Unnamed_213
Caption: of the adjusted p-value of each term. See also Figure 8—source data 1 and **Figure 8—source data 2**  Enrichment results of the genes in the consensus module (colored ‘turquoise’)

Paper: PMC9005191 (part 24 of 167)
